Source: Rummagene, which extracts columns of genes from supplementary tables. Genes are given as human symbols even where the study used another organism, and not in the table's order.

Genes (27): GSTP1, LARGE1, PRUNE2, LZTS1, CDH3, MCM6, LRIG1, BRINP1, CADM1, VEGFA, CA9, HOXA1, THBS1, PTEN, SATB2, CACNA2D2, TBX4, E2F1, HOXA5, MTHFR, MED12, BEX1, LAMA3, HOXB13, BNIP3, MED18, PYCARD
Column: 13046_2022_Article_2319.nxml--Target
Caption: to recruit DNMTs and regulate target gene expression, playing key roles in mesoderm commitment [3**1**]  LncRNAs mediate DNA methylation in cancermiR-503-5pPRUNE2PTENCA9MCM6GSTP1LARGEMTHFRCDH3VEGFAmiR-18b-5pCADM1THBS1Kcnq1PYCARDCACNA2D2E2F1Genome-wideLAMA3BNIP3HOXA5Mitochondrial DNAmiR-424pre-miR-218–1Gankyrintumor-suppressor genesmiR-122HOXA1MED12DBCCR1TBX4H19/IGF2 locusMED18HOXB13LZTS1miR-454-3pmiR-200b/a/429BEX1miR-34aBeclin1LINE-1LRIG1E-cadherinSATB2

Paper: PMC8922926
